Paper: PMC2757484
Source: Rummagene, which extracts columns of genes from supplementary tables. Genes are given as human symbols even where the study used another organism, and not in the table's order.

Column: v1.xml-Table_2-Unnamed_0
Genes (9): CD14 TLR4 COMT IL10 IL6 TRPV1 P2RX4 ASIC3 P2RX5
